Paper: PMC3302578
Source: Rummagene, which extracts columns of genes from supplementary tables. Genes are given as human symbols even where the study used another organism, and not in the table's order.

Column: v1.xml-Table_2-Gene
Genes (8): ABCG2, VSTM4, RREB1, ARID1B, GCKR, SLC22A12, PDZK1, MYO18B
